Paper: PMC2099491
Source: Rummagene, which extracts columns of genes from supplementary tables. Genes are given as human symbols even where the study used another organism, and not in the table's order.

Column: 1471-2105-8-S7-S22.nxml--Gene_symbol
Caption: altered many more genes involved in cancer related pathways than riddelliine. The expressions of **3**  Genes involved in carcinogenesis altered by comfrey and riddelliine treatments in liverAKR1C3ARARHGDIGC5ORF13CASTCD36CDKN1CCHEK1CREMDOK1ECGF1EGR1FABP2FASFEZ1FUT1FYNGDF15HGFHRASLS3HSPA1AID1IGFBP2ITGA4LAMA5LIMK2MGAT5MT1ANCR1NQO1PPARGPRLRPTK6RTN4SERPINA5SMOXST6GAL1ST8SIA1TIMP3TNFTNFSF10TUBG1
Genes (40): SERPINA5, IGFBP2, RTN4, HGF, TIMP3, DOK1, FUT1, AKR1C3, PLAAT3, NQO1, CDKN1C, GDF15, LAMA5, FAS, LIMK2, MGAT5, AR, FABP2, PRLR, ST6GAL1, PTK6, PPARG, CREM, FYN, HSPA1A, CD36, ITGA4, ST8SIA1, TNF, SMOX, EGR1, ARHGDIG, NCR1, TUBG1, ID1, CHEK1, TNFSF10, MT1A, CAST, FEZ1
